Paper: PMC12330160 (part 1 of 10)
Source: Rummagene, which extracts columns of genes from supplementary tables. Genes are given as human symbols even where the study used another organism, and not in the table's order.

Column: 12967_2025_6908_MOESM1_ESM.xlsx-sheet_4-Unnamed_1
Genes (737): POLDIP3, MDM2, STAG2, SRSF4, RRP1B, USO1, SPTLC1, HBS1L, CBLB, RPS6KB2, RPS6KA1, PCDHGA3, NAT10, INSR, IL18RAP, DENND4A, PSMD1, MYH10, BAX, TAPT1, PSMD12, RP1, BBX, CENPE, PSIP1, USP13, ARAF, STRIP2, ZNF845, ARPP21, E2F7, PARK7, MDN1, SAMD4B, KIDINS220, KDM3B, NUFIP1, CNOT12, KCND3, STAT5A, NF1, CDK5RAP2, VDAC2, ING4, REPS1, NOP53, TRIP6, AVPR2, HAPLN1, DSN1, GATAD2B, TFE3, CNOT4, CTNNA3, TFG, SUGP1, KRT3, PRR14, PTCHD3, PHPT1, GRAP2, EFTUD2, ADAR, CENPN, ZZEF1, PCM1, ATXN2L, CDCP1, ZFYVE16, GPSM2, RANGAP1, KRT1, FGD1, OSBPL9, MLLT3, AKAP13, PRKAR1A, PHIP, FYN, PDIA4, ABL1, TNKS, PRKAG2, ELL, PDCD4, SMPD4, HADHA, ARHGAP32, PPP1R1A, SOAT1, HNRNPD, MAP1B, HSPB8, TTK, BRCA1, ATG9A, GNL3, MYO18A, LAMA1, DOCK5, DDX10, ANKLE2, TBC1D17, SH3KBP1, FAM13A, CARM1, ZNF462, PRKCD, FAM91A1, ZEB1, NFRKB, EXPH5, KDM1A, ZAP70, AP3D1, NUP155, ZNF804A, LAMA3, PTDSS2, ARAP3, CTTN, EIF2A, TMC8, LSM14A, CARD14, UBR4, CCND1, CDK11B, GNA13, NR2F1, VCP, SRSF7, USP31, ACSL3, MAP2, KIF2B, PLEC, PSMG1, HELB, DYNC1I1, ATP1A2, NCAPG, SLC2A1, MAP3K1, METTL2A, ALMS1, RBBP7, NUP214, PCNA, EPB41, CHD7, SNX33, ENY2, GALNT5, RPRD2, CEMIP2, ABL2, SCRIB, MED13, CHD3, FOXM1, CTNNB1, LIMA1, KMT5B, UBE3A, DPP8, IHO1, DAP, ANK2, SRGAP2, USP42, SETX, CPSF1, NUP188, TMEM50A, ILF3, RALY, E2F3, CAND1, ARHGAP10, GRIN2A, NUMA1, TRIM28, EZR, UACA, MAP4K2, DAZAP1, MAP7D3, IGF2R, HNRNPA0, TNXB, DHX9, CWC27, SCAF4, HMCN1, MIER1, KIAA1217, FERMT2, TOB2, LPXN, PDE11A, SRCAP, HMGCS1, HARS1, DVL2, TRRAP, KANSL3, ACIN1, NUP50, IRF4, PRPF3, PTBP2, TRIP10, RPL4, SART1, PGD, NCOA6, TSEN2, RREB1, EP300, GOLGB1, IMPDH2, AKT1, SNRNP200, ITGA2B, RNF19A, IFNAR2, EIF4G1, NQO2, RPL10, GNG12, FBXO31, BRD8, PHB1, PRPF38B, KDM2B, PCOLCE2, TESPA1, STAT3, NFATC2, SNX10, CTNNA1, CDC37, TBC1D12, KIF2C, SOX9, ABCC3, ZBTB18, ETV6, CAVIN1, DOCK2, GTF3C1, PAPOLA, SPATA18, SGMS1, PHLDB1, MIS18BP1, AKR1C4, CD63, SPP1, PPARGC1B, CCDC174, CDC6, ZNF492, MAPT, AIFM2, ZZZ3, PLP1, TAOK3, TIMP3, TAOK1, TNK2, FARP2, CDK6, PRMT8, NSD1, DNAJC13, CERK, SHROOM3, TBC1D2B, ALAS1, MRPS11, SMC6, AGPAT3, ENKD1, MOCS2, TNS1, COPS7A, TUBB2B, KIF23, HNRNPL, ESR1, TRPM7, MIDEAS, ATM, DLG5, CDC7, PSMC4, SH3BP1, MFAP3L, PABPC4, COPB2, DCLRE1C, KIF1A, PPP2R1A, MTCL2, SND1, NOLC1, DEK, PNPLA6, RELA, ABCC5, APC, UBXN1, NFE2L2, RSF1, MYBBP1A, RBM7, HAUS6, DZIP3, TEX15, PFKM, GEMIN5, BIRC6, BRD1, PNPLA4, CUL9, TGFB1I1, CRTC2, PRPF8, APPL1, CUX2, CRTC1, HOXA5, ABCE1, SOX12, BCLAF1, ARID4B, ZMYM4, MPP1, ZDHHC8, FGD3, MINDY4, LRRK2, FLT3, SF3B4, TAB1, ANP32E, BCL10, STAG1, CDK12, YWHAB, CLASRP, PHF3, SMARCD2, GNPNAT1, WDR75, ROBO1, GSE1, OR9A4, MAP3K10, GLI1, STX6, SLC6A4, NFIA, PPFIBP1, PUM2, ME1, AKAP8L, CLTC, TOP2A, MAST4, TP73, KIAA1671, BABAM2, TRMT44, TENT5C, EIF4ENIF1, CUEDC2, RGL3, MAGEC1, ARMCX5, ADD1, SMARCA2, PCLO, SLC20A1, PHRF1, YY1AP1, WT1, TRAK2, MARVELD2, MAPK7, DNAH7, NOL9, RBM12B, RFWD3, IRAK4, CREBBP, SNX17, BCOR, FANCE, PARP9, PPP1R13L, DDX21, GLT8D1, RBBP6, SEC16A, TET1, MYH8, SMAP2, IPO5, SCAP, SRP68, NHS, CKAP2, TSC1, HRNR, OSBPL8, ACLY, BZW2, AKAP11, ETF1, CDK13, GLUD2, SMARCA5, TPPP, DSC3, PRRC2A, HIRIP3, SSBP3, HNRNPK, IQGAP2, HMOX1, SNX2, RNF169, SF3B3, SSRP1, SMG8, CNOT2, TRMU, KIFBP, YIF1B, PTPN23, CDCA7L, NUAK2, H4C1, HS1BP3, SORBS2, BTK, TAF1B, FASTKD2, EEF1A2, RAI14, SCP2, FLT4, TCEAL5, ESCO2, PINX1, TUFM, CHAT, ZNF708, SP3, PRKDC, CBX3, CSRP1, EPRS1, KRT10, LDB1, TCF20, ARPC5, PKN2, PRPF6, ERBB2, XPO5, BAZ1B, PHF20, H2AC21, RCC1, SNX1, ZCCHC8, CFAP210, LMNB1, PLCD3, BBS7, HUWE1, BSG, PYGL, ATXN7, MED25, BAIAP2L1, CCNT2, SMG9, RANBP2, CEP170, ZNF611, NES, WAS, PHACTR4, PGAM5, CAD, SLC3A2, OSBPL3, HIVEP1, IDH1, FLNB, WDR11, CNP, SH3RF3, NPRL3, PPP1CC, TBK1, LDHC, CEBPA, RGS2, SDAD1, TRIM33, SLITRK3, SIPA1L2, SLC9A8, CAPZA2, ARHGEF17, MYH4, EVA1A, BCCIP, TP53, GIT1, UGGT2, MRPL45, ATAD2, PTPN7, LETM1, PIK3C2B, IKBKB, HSPH1, DHTKD1, UBR5, DOT1L, CTR9, DNAJC7, DDX46, FLNA, PATJ, MAP6, PLVAP, ARFGAP1, LRRC59, GYS1, ZNF318, NBR1, YARS1, CHD1, ANKS1A, TPM4, NEDD9, RCN1, DGCR8, BAG3, ARID5B, MTDH, BCR, CDCA2, NIPBL, RGPD4, RANBP9, PGM2, NASP, ANK1, MVP, DGCR2, ALDH1A3, ZER1, EWSR1, G3BP1, SSR2, PRIM1, KHSRP, HTT, TRIP12, ERC2, COL4A4, TXNDC5, DARS2, CCT4, POLR2B, KIF20B, FZD6, HSPA4, NBN, INPPL1, ASCC3, HES6, ARHGAP21, POLI, RAB11FIP5, BCL9, SAMHD1, PJA2, MTA2, RBM20, ITGAV, BLM, AXL, ECT2, PRICKLE3, RUSC2, NRAS, MAP1S, ASNSD1, NHSL3, DNMT1, KARS1, COPS6, RMDN1, SPTBN2, RAPGEF5, HSP90B1, CIC, PAXBP1, AAK1, APOBEC3G, TTN, SKP1, PLEKHG2, NCOA1, UBASH3B, NPAT, APBA2, MTG1, HSD17B11, MAPRE2, U2SURP, RFC2, DYNC1H1, PALB2, APOA1, PRPF38A, USP19, GSTA3, RRM1, RIN1, XRCC5, ANLN, ZFR, TDG, WDHD1, CCP110, UBN2, PIP4K2B, PIKFYVE, PARP4, SCAF11, LIG1, ALPK2, GOLGA4, COL6A6, RCC2, HSPA1L, ZBTB17, ZBTB5, LRRC4B, NEK2, RAB11FIP1, ARHGEF40, WDR62, CWC22, PTPN13, CTCF, SYNJ1, ARID1A, ST13, ERF, GTPBP1, ZBTB7A, SP4, TUBE1, UBQLN4, HP1BP3, AGGF1, TNIP1, SLTM, SFPQ, IRAK1, RTN3, MGA, SNRPA1, NEB, MARK2, PGRMC1, BRIP1, SPATS2L, GMFG, NAV1, IQGAP1, ATP4A, GRK3, SPEN, RAD21, TAF12, HLTF, TPR, GCN1, GAS2L3, ZFC3H1, RFX7, VWA5A, KLHL36, AHNAK, NUP210, SAFB2, MKI67, AVPR1A, MCM5, EIF2AK3, KLF3, PPP1R9A, CARMIL1, NFKB2, RGS14, PFDN1, SERPINB8, SACK1B, NCOR2, RBM33, SLC39A8, EIF4G2, ARFGEF1, TCEAL4, PABPC1, CAPRIN1, CALD1, BRAF, ZNF648, PCNX3, ERRFI1, MCM4, KAT7, MSX2

Column: 12967_2025_6908_MOESM1_ESM.xlsx-sheet_4-Unnamed_2
Genes (70): DNAH6, ABCA5, MELTF, ATP2B2, MYOM2, SF3B4, NRCAM, ITPR1, EIF4G1, DCAF5, TTLL5, PTPRB, AKAP12, ALPK2, SRSF4, OR10H5, GRM5, SCN10A, TOGARAM2, MLH1, COL15A1, TCHH, COL1A1, VPS8, DDI1, GLUD2, TP53, ANO3, CHL1, TRPS1, EMC1, TBC1D25, IGSF10, EFCAB13, ABCB1, HERC1, ZNF530, ADGRV1, ITSN2, IGF2R, MYO16, N4BP2, SPEN, TBC1D2B, VPS13B, CELSR1, SEC61A1, PPM1L, FLG2, AASDH, KMT2B, ZNF236, MDN1, GPR37L1, MGA, WDR87, PDZD2, PPP1R3A, RNF43, CKAP5, COL9A1, NAA16, CRYBG3, APC, VAV3, RAI1, KANSL1, LPCAT4, GLI1, DEPDC5

Column: 12967_2025_6908_MOESM1_ESM.xlsx-sheet_4-Unnamed_3
Genes (30): PRKAB2, CTSD, DFFA, EEF1A1, CHAF1B, ALOX5, RPS6, RAB5A, ACTG1, CDKN1A, TIMP2, B2M, CFD, C1QA, HLA-A, YWHAH, FABP1, PLA2G2A, IFNB1, IL11RA, HSPB1, MYL9, ITK, ACTB, HMGCS2, GSN, KPNA2, CD74, TIMP1, HBB

Column: 12967_2025_6908_MOESM1_ESM.xlsx-sheet_4-Unnamed_4
Genes (114): IL25, FBXO10, TYK2, XRCC3, RNF43, UBAC1, OR14I1, FMOD, KDM4D, FOSL1, PIGN, CIMIP1, POU5F1B, ORC1, NRSN2, KCNJ11, RDH5, CHRFAM7A, APC, HAUS8, HOXD9, NCKIPSD, OSTM1, ANGPTL1, STT3A, HNF1A, ACAD10, ECE1, OR52L1, COLEC11, BRAF, BRAT1, MYEOV, FAM13B, DDHD1, AKT1S1, NLK, SFRP2, DDB1, GRIN2D, RAP1GAP2, DLD, ZNF526, DPYSL5, KCNK10, RIMS3, BHMT, MYOZ3, OSBP2, PPIL4, CCT5, C2orf42, PLAAT4, RCAN2, PRB3, ASTE1, ALDOB, TAF1A, GSR, CPNE6, PEAK1, SLC22A7, UBA1, PPP2R5E, ZC3H12B, SCAF1, PTDSS1, RIN1, GRIPAP1, DDIT4L, NOXA1, PCDH19, SLC10A4, NMBR, ZNF711, ATN1, TRMT61A, WIPF3, KIAA2013, IGFBP4, CD6, SPOCK2, CRTC1, FRMD7, PTPDC1, PGAP4, OR8G1, TRAF7, SWAP70, SESN2, RTN4RL1, RBM47, RFX3, OR6C4, BTBD16, COLGALT2, WNT10B, ALPP, ACAT1, MAPKAPK3, CACNG1, DNAJB5, SNRPA, DTX2, BEST3, VAPA, MLNR, CARS2, KRI1, OR10H5, MOGAT2, ENPP5, PODXL, CCDC9B

Column: 12967_2025_6908_MOESM1_ESM.xlsx-sheet_4-Unnamed_5
Genes (135): ADAMTS16, RYR2, USP9X, ABCA1, COL4A5, RASEF, ZFP36L2, ADCY8, BCO1, APC, FBXW7, CFAP47, ADGRL2, ADGRL4, TBC1D32, TGIF1, ATRX, XIRP2, BRCA2, TP53, TNC, LRRIQ3, F8, PREX2, AMER1, CDH9, ACVR2A, JPH2, ODAD2, UNC13B, MUC6, FAT2, RANBP17, DCAF6, MUC17, RP1, HCN1, PTEN, CAND1, AXIN2, PRDM9, ROBO2, CTNNA3, RYR3, SYNE1, ELAVL2, MYCBP2, FPGT-TNNI3K, LRRD1, RIMS1, ECM2, CD163, TAF3, PTPRK, FAT4, USF3, KMT2C, LRP2, MAGEA12, RGMB, CTNNB1, ADGRB3, APOB, NKAIN3, SMAD4, PIAS1, CENPE, ARID1A, NRXN1, BLTP1, PIK3CA, CALD1, TRDN, PCLO, OR2W1, DSEL, MUC16, FRMD7, UBN2, ZNF208, TLL1, TTN, CCDC39, USP29, TCF7L2, MDN1, PCBP1, ABCA13, ANK3, CRISPLD1, SALL1, ZNF804A, ATM, EPHA5, SPATA31E1, UNC80, MAGEC1, ZEB2, CTNNA2, ACACB, USH2A, CSMD3, FSTL5, MUC4, HLA-B, KANSL1L, MGA, SMAD2, GRP, CNTNAP5, BRAF, ADAM29, ANKRD30A, SLC12A2, COL6A6, TRIM51, OPA1, PGAP2, RNF43, LRP1B, KRAS, SCN1A, TTC28, DNAH5, RBM10, ERBB4, DMD, DNAH11, NAP1L3, GZMA, UNC13C, KIF21A, S100A7, FLG, ZFHX4

Column: 12967_2025_6908_MOESM1_ESM.xlsx-sheet_4-Unnamed_6
Genes (35): CACNA1S, PIK3R1, FUT2, ATM, A2M, EP300, FBXW7, ABCA1, DGKD, PCYT1A, PIK3C2G, PIK3C2B, POLA1, PRKCG, SMC1A, IDS, TP53, KRAS, PIK3CA, AKT1, PDGFRA, STAT1, APC, REV3L, VWF, HGF, DOCK1, NDST3, NOS3, NDUFB5, FN1, GLUD2, MAN1A1, CTNNB1, ITPR3

Column: 12967_2025_6908_MOESM1_ESM.xlsx-sheet_4-Unnamed_7
Genes (1221): DPEP2, LAMB3, ADCY8, RP1, PDP2, TUB, JPH3, MAGEA12, SEPHS2, LTBP4, C5, PCDH15, TGFBR2, MEGF6, ZNF841, C8A, ADAMTS12, DNAH12, ARHGAP25, PSG5, FRMD3, CLEC18C, SGTB, ADGRD1, APBB1IP, SLC12A7, NUP155, PCDHB9, GAB4, JAM3, LOXL4, RASAL1, ANKRD44, OBSCN, SLC26A8, PCIF1, CHTF18, KCNC2, ADAMTS15, PDE11A, GRIN1, MME, NFASC, FZD6, TKTL2, KRT83, PTGS1, PCDHA2, SLIT1, MYO9B, RASGRF2, PVR, NHLRC2, COL1A1, ADCY6, PCDHGA2, GPSM2, DAZL, PRPF40A, HAPLN3, ACOT12, SCML4, CHD5, COL5A2, BAZ2B, USH2A, FASN, STAT2, IPO8, MAST1, SLC25A42, MARK3, MALRD1, LDB3, NR4A2, GGA2, DIXDC1, PCDHA5, RALYL, FER, SFMBT2, CRB2, ANOS1, ARHGEF37, PCDHGA10, B4GALT1, FIBCD1, STON1, TBL3, GDF11, ADAM10, SYNE2, CACNA1B, ACVR1C, HDLBP, SNX30, COL27A1, ADAMTSL1, CDHR4, USP24, NLRP12, BHLHE23, LRP5, SPDYE6, ADRA1A, APOBEC1, KPNA4, ZNF30, IGSF10, CAD, RGPD2, DUSP10, AMMECR1L, SALL2, GHR, PARP1, FRAS1, MUC6, HNRNPLL, COL6A5, DNAJB13, NRG2, FRMD1, NASP, FOXJ1, FLNA, AFM, TP53, GARNL3, KPNA1, APC, AAAS, SORL1, SGK1, CHRD, PCDHA7, MATN4, ZNF454, PID1, LRP12, COLEC12, ZNF431, CPXM1, ATAD2, VEGFA, DLG2, KPNA7, HCAR2, ZNF16, SEMA4D, ZNF57, RRP7A, ZMAT2, CAPN9, SEMA5B, LRCH3, NRAP, MXRA8, NEUROG1, UBC, ADGRE2, ZNF875, ENOX2, USP13, ETV3L, SDK1, C4A, THSD7A, NR0B1, NBPF26, NPTX2, ALOX15, FBXW7, WNK4, PEG3, ZNF263, COL6A6, LINGO4, AP3B1, ZNF483, TANC2, C14orf180, SHE, KRT10, ASXL3, VCP, KMT5B, ZNF41, PCDHAC1, PADI3, PCDHGA9, POU3F3, GUCY2F, SNRNP200, DNAJC10, PKD1, PPP3CA, HOXC13, EPM2A, SYNC, BEND3, SFPQ, KLB, CDHR3, CT45A10, WSCD2, DNAH8, EFEMP1, MLLT10, SLC28A2, PCDHGA5, IRF2, CAMK2D, FRRS1L, TTN, ZNF543, RAPGEF6, AOAH, SH3D19, NCF2, ADAMTS5, DENND5B, GLYR1, EIF2AK1, KRAS, ZFP36L1, CNTN4, MGAM, RBM12B, PACRG, ZNF91, TENM1, FOXE3, MYLIP, KLF8, SLC27A1, LARP4B, LDLR, MRPS2, GSX1, PCSK9, NBPF10, ZNF33B, COL4A6, KLHL23, HMGXB3, DSC2, PAPLN, HS3ST4, SRGAP3, ESYT2, ZNF534, ATP10A, FBXW10, PLCB4, SHF, SMTNL1, RPH3A, HIC1, TJP1, NEB, EEPD1, IL6ST, ESX1, PCDHB13, MUC5AC, COPB1, VSTM2B, C6, HIPK4, VTN, CRYBG1, CFH, SYTL1, CDH17, CAMK1, LRP8, WNK1, ZNF556, DNAH6, FAT3, PCSK1, CLDN18, TFEC, ZNF20, ARID1A, SLAIN1, ZFP90, CCNK, C4orf50, HSPG2, FBN2, C3, MCCC1, CHEK2, EXOSC5, ETV6, RXFP2, EPHA2, BRINP3, DNAH11, ADAMTSL2, ADAM28, LPO, KLF13, MAPKAPK2, NR3C1, CHSY3, FBXO7, HELZ, COL2A1, USP10, AFG2B, CHST2, GPANK1, KMT2E, CACTIN, TGIF1, TAS1R1, TNKS2, ADGRL1, NOMO2, BTBD6, VWF, PSG7, RASSF2, PXN, CEACAM5, LAMB2, ZNF419, ZNF780A, MYOF, APBA1, BRAF, TUFM, VILL, PPFIBP1, MIB2, EML2, PCDH17, GIT1, PLXNC1, CCND1, DOCK11, MAP3K21, CRYBG3, CPSF4, BICC1, ABCA7, ATXN7L2, SLIT3, SLC38A1, ITSN2, SLC41A3, TTC12, GORASP1, CATSPERT, OAS2, MAST4, PTPN4, KNTC1, SLMAP, TRIM41, HERC2, UNC5B, PRG4, BHLHE22, CFTR, ALG11, BTN2A2, PDE6B, VEPH1, NID1, CD72, HDAC9, PCDHA4, OBSL1, USP25, HOMER1, ARSL, TAFA1, RARA, XKR6, SLC9A5, RNPEP, VPS13D, TTC7B, CSF2RA, BCL6, CPT1C, SLC25A23, DENND5A, RBP3, HROB, SPRR3, OTOGL, KLF3, ACAN, CORIN, PODN, ATP2B3, FREM1, DMPK, WNT9A, CUL9, LAMA2, RNF139, ZNF776, KCNA1, MYT1L, LONRF2, PCDHGC3, ADAMTS17, BTNL9, AGRN, WDTC1, PDE8A, NXN, COL6A1, LEF1, SPRED1, SCRT2, CACNA2D3, GALNT3, DSCAML1, DCAF8L2, WWP1, ZNF345, FZD9, RUSC1, ZNF510, RPL7L1, ANKRD50, PCDH11Y, MEF2A, PCDHB16, ANKRD11, ADGRA1, ZRANB1, LINGO3, SMAD4, SPATA31A6, CHN2, MNDA, SCN3A, MSX2, INF2, ZSCAN23, CAMSAP2, PDSS1, ZFP62, GPHN, GUF1, TEK, SPTB, PLCL1, THAP12, GPSM1, LY75, CEACAM8, ADAMTS6, ITGA2B, ADAM30, EIF4H, PATL1, RIMBP3B, ZNF440, NLGN1, SPAG16, POLRMT, PCDHA6, ZNF850, ZNF317, ZNF624, TNXB, CD226, CCDC28A, EFEMP2, LGALS3BP, ZNF569, ZNF718, MMP21, FOXB2, SLC4A1, KCNC3, NEMP2, LTBP2, PCDHGA4, PPP1CB, MYO9A, IGFN1, RGS19, LIG4, MEGF11, LRP1, CDH23, SRSF5, BMAL1, FOXG1, EGFR, SF3A2, GIMAP6, IVNS1ABP, SOX17, ZNF404, TDRD6, ENPP7, MATN3, COL20A1, RASAL2, P3H1, PRKG1, KLHL10, RBM46, SYT16, ASCL1, SIM1, NANOS3, ZNF845, IVL, ZNF71, KBTBD3, CDK13, SLC22A11, KCNA5, PLA2G4D, CDH6, GRM3, INTS9, PDGFA, ZNF668, ZBED4, ALS2, FMN2, SLC22A12, CCNJ, PCDHGC5, GDF2, CROCC, DSG3, CSMD3, KLHL41, ZNF672, LHX6, LVRN, SLC26A5, PCDHGB3, GLB1L, MMP1, TULP4, ADCY1, NBPF15, RPS6KA6, BTBD17, MARCO, IQSEC3, GAS2L1, COLEC11, BMP8A, CFAP91, CAPSL, PANK1, ATRNL1, SCUBE2, GRID2IP, FLNB, RSPH10B, KANK1, FAM135B, IARS2, ROBO3, PLK4, PDIA4, ADAMTS19, CELSR2, EPPK1, SH2B2, CAPN8, EPB41L4B, PCDHA12, DCP1A, ZNF660, CNNM4, VCAM1, SLC25A25, FARS2, DUSP8, ZNF497, MTMR11, DENND1B, TRIM58, LRRC4B, TIGD7, ACVR2A, FEM1A, PCDHB5, MPP2, GGA1, ZNF708, TAAR6, SETD5, AHR, CSDE1, PCDHB1, ANO2, MMP13, LRP1B, HS3ST3A1, BTRC, ENO1, STAB1, GJA8, CDH2, TECTA, KRT28, NR4A3, SLC52A1, DTL, PABPC3, ERBB3, ANKRD27, PCDHGA12, PRKCA, GRB7, MYH3, TRPV1, FBXL7, TNC, TOPBP1, GRIN2D, SPAG4, FAM47B, ARHGAP32, GSK3A, MXRA5, ANKDD1A, EP400, NRP1, TRAK2, STAU1, ZNF699, LDHC, NPNT, MMP12, EPHA7, ACVR1B, CUBN, RNF167, PTN, MEP1A, RASSF6, ARMC3, EML6, MIOS, MEF2C, TMEM200C, ZNF468, FCN1, ZNF879, AKAP3, PHETA1, EDIL3, COQ2, ACAT2, RIMS2, EPHB6, SLC66A1, PCDHB4, GLDN, CFAP20DC, COL12A1, SNX29, ANKRD13C, NLE1, FZD2, PHLPP1, ITGAV, TUBAL3, COL6A3, PLCD1, UFL1, SLC25A19, ZNF782, PMS2, CORO7, SKIDA1, NFIA, UBR4, CDC40, PCDHGB5, TGFB1I1, F2, TRIM67, TCF7L2, SLC1A6, LIMCH1, SH3PXD2B, TCF12, TPCN1, SPTBN5, BEND5, SPMIP4, FNDC3A, RGS4, LRRD1, CLIP2, MAPK6, SCARA3, EN1, MTMR7, FOXD3, ZNF266, MAP2K4, NAALADL1, PCDHAC2, CLIP1, PDE1A, FAM117B, CMKLR1, SKOR1, CDH13, CYBB, PCSK5, DAPK3, COL11A1, COL6A2, KLF12, DAPK1, COL8A2, LIPI, NEFH, MYO10, PRB1, FLCN, SLAMF1, NTRK2, SEL1L3, IGDCC4, P4HB, TXNDC5, QKI, ZNF862, SP3, TRIM72, SELE, GAB3, DOCK10, CACHD1, ZNF677, PLPPR3, MEP1B, ZNF490, RYR2, XPO1, TFE3, GDF6, TFPI, LNPK, RIPK4, ZNF197, PTPRA, RCC2, PCDHB8, HERC4, CRIM1, AKT1, DICER1, NLRP4, RBBP7, NOS3, PTGR1, PLD3, CASKIN2, HDAC6, CPNE6, PCDHGA3, PREP, PPM1L, UBE3B, ENOSF1, KRIT1, LAMA3, GLT8D1, GP5, PIEZO2, C9orf50, OGDHL, EXOC1, MYH7, EHBP1, XIRP1, ZMYM6, BMP10, TPH2, BAG4, SEMA3G, GP6, BCORL1, TAF1L, IQCF3, SCN8A, PLEK, FREM2, APBB1, ZNF595, DMTF1, GABRB3, MVK, PI4K2B, RFPL4A, DST, CRMP1, CSPG4, DNAH14, STK35, KDR, MST1R, NCAM2, KLHL29, AHDC1, TECPR1, HCFC2, LONRF1, UGT2A1, JARID2, ARK2C, PDPR, KCNG3, SETD1B, ADRA1D, B3GNT9, FLNC, ZNF546, USP3, C4B, TGFBI, GABPA, SLC19A1, AGPAT4, SLC25A35, TUBA4A, KRT73, APOBEC3B, ADCY3, SETD3, ZYX, MBD1, POU2F1, GNRH1, PBRM1, HTR3E, PTPRQ, PCDHA3, POGLUT2, DDX53, CDC73, ZNF813, COL5A1, GALNT7, ITGA4, FAM153A, PLA2G6, ZMYM3, ZNF774, TTC6, GATAD2A, PHF13, ACTN2, ZNF79, CSMD1, B4GALNT4, SPRY4, EMSY, COL9A1, PCDHA13, CARMIL1, CASKIN1, FEZF1, CNTN1, MMP14, PCDHGC4, GPR26, BBS12, STRN3, MORC1, COL3A1, PKLR, POLR3B, LIPC, PKDREJ, NDST2, WASF3, SCN5A, RYR3, UNC5C, PPFIA2, GABRA5, DMBT1, ZNF607, LGI2, HOXD3, SVOP, PCDH7, SYNE1, DMAP1, RCC1L, ARHGEF4, ZNF347, PCBP3, COL4A4, RYR1, SIPA1L3, C1orf141, NRAS, ADAMTS13, NKX2-5, SVEP1, PYROXD2, ARHGAP5, COL4A1, ANGEL2, TRAF5, BCL3, EPB41L1, ZMYM1, ATP6V0D1, TYW1B, DOCK1, PPP2R1A, ZNF287, CDH10, TRIM66, ZNF264, ADAMTS16, PRSS12, ADRB3, NCOA1, ACTN1, VLDLR, ALS2CL, ADAMTSL3, NR1I2, TRPC3, TRIM35, IQCN, EXOC4, ZNF559, C4BPA, FCGBP, CHD4, TRPC4, AP4B1, SYN2, OTX2, XKR5, ZNF334, ZNF829, LMX1B, GIT2, NCS1, LRP4, HECTD4, PRDM16, KIF16B, PGR, FBN3, ZNF664, MFN2, ANK1, PABPC4, SOX21, ZNF205, HNRNPUL2, PIAS4, NUDT13, EXOC2, TARBP2, SMAD6, TTI2, NCF1, DLAT, RPUSD1, IL1RAPL2, RLBP1, EPHA5, CAVIN4, SPINK5, KIF1A, PTPRF, BBS9, DDX43, RSPH4A, G6PD, KCNC4, GRIN2A, PCBP1, PKHD1L1, PM20D2, PRDM8, DYSF, CDK5RAP1, ZNF606, RNASEL, GALNT12, G2E3, ANKS1A, BPIFA1, TOP2B, SLC25A18, ZNF791, GIMAP1-GIMAP5, NPAP1, SCN1A, ATP4A, TOPORS, PRB2, CCN4, WDR5, ZNF445, RBL2, PCLO, FCRLB, NLRP6, ATG4D, GDF7, UBN1, ZNF154, SMARCA4, PXDN, TRAPPC9, HTR3A, SUGP2, DDIT4L, CDC27, CACNA1G, ENPP2, TOM1L1, FGFR4, HAVCR2, CR1, LAMA5, LPA, SEC13, PCDHA9, LSM14B, PCDHGA8, ZNF480, PXDNL, ZNF808, SLC22A2, SMAD9, CIROZ, WWOX, A2M, TFB2M, CASP2, HBS1L, ARID1B, TRIM3, NOXO1, ARNT2, ZNF525, SNX18, HMCN1, KPNA3, SALL3, APCDD1L, MED26, GCDH, NBPF11, SMOC1, PCDHGA6, LGI3, ZNF600, MAX, NBEAL1, RBM17, PIK3C2B, COL9A2, CADM3, NR1D2, ANKRD18B, ABCA5, TTLL11, TRIM7, RASGRP4, PROKR1, EHD1, FLYWCH1, ZNF14, IGF2R, ZNF169, OLIG3, ZNF18, UBN2, RFX2, MPP1, TICAM1, CLIP3, MDGA1, KCNH6, PREX1, RIMS1, ADAMTS7, SOX10, PCDHA10, SLC9C1, NSD1, SLC24A2, ELAVL4, SLC5A4, FAT4, S1PR5, COBL, B4GALT7, HMCN2, NEBL, ARHGAP39, ATG2A, SWAP70, ZNF311, HYDIN, SCAF4, LCE1B, BCAN, ATAD2B, JAG2, GNB5, ZNF530, SLFNL1, MYF5, EXT1, LYAR, ZNF256, FASTKD5, GSG1, NBPF12, SUSD5, NRROS, MKI67, CHST3, LRP6, TMEM232, PNPT1, PKMYT1, SLC35G3, FBXO10, ZNF135, SMC4, TTC24, XYLT2, TWIST1, ZNF253, FASTKD1, FAM47C, KRT36, ANKRD65, POTEE, DDX51, GRM8, CSMD2, ZNF783, ZNF165, NECTIN4, B4GALT6, KIRREL3, P2RY2, PREX2, ZNF177, ZNF28, KCNG2, TNFRSF11A, SERPINA10, LENG8, PCDHGA1, SLC35F4, PCDHGB4, ITPRID1, RGS12, COL23A1, DOC2B, RHBDF2, SYT14, CDK12, PIK3CA, MIA2, LRIG1, PNMA8A, DLL1, UNC13A, KNDC1, GTF2IRD1, MTCL1, STARD8, IGHMBP2, PRTG, WDR7, PCDHGB2, FSCN1, WDR43, DAGLA, ATF6, RFPL3, POLQ, UMODL1, TNFAIP3, CACNG3, CDK11B, ZBTB41, SUPT6H, SLC8A2, VCAN, MMP17, SRCIN1, COL4A2, AK9, MTMR4, KLHL3, NKAPL, PCDHB14, MEGF9

Column: 12967_2025_6908_MOESM1_ESM.xlsx-sheet_4-Unnamed_8
Genes (441): DUSP22, KLHL34, CPXM1, PIK3CA, RYR1, LRRC41, AP3B1, SI, OR7C1, PDZD2, CELF4, DENND6A, CADM1, PARP9, OTOL1, HNRNPL, UBN2, MTCL3, FSCB, MROH8, USP6, ACIN1, PLEKHA7, PRPF38B, SH3TC1, KMT2D, CHST2, CHRD, WNK4, SMC5, ZNF416, ABLIM3, IRS1, AGGF1, PDYN, ENTHD1, FCAMR, CYP4Z1, MAP7D3, CTNNB1, MRGPRX1, FGD3, CD93, KNTC1, HTR1E, EPPK1, ALPK2, CEL, KLF3, ZMYND8, AADACL3, SGO2, SLC16A1, ATP13A3, RNASEL, OR2M3, TRANK1, ATP6V1B1, PTEN, PWWP2A, ZNF862, ZNF142, ZFP36L2, HECTD4, JAG2, ZNF212, SMAD4, TTC3, OR52A5, GNAS, ATP8B2, LRRC66, ZNF540, PCSK4, ADCY5, ARC, MAP3K21, KMT5B, CWF19L2, CSMD3, PTPRK, TP53, ZEB1, AMER1, CAMSAP2, DNAH12, IFIH1, VPS33A, MBD5, PLCZ1, ARID2, NBN, FAM193A, STS, BAIAP2L1, GRIN3B, CCNB3, ZMYM1, ARHGEF5, OTOG, UNC5A, CNOT1, PCDHA12, ALX4, PCDHGB1, DPP8, ZNF283, AXIN2, XYLT2, FOXD4L5, RFX5, NUP155, GML, RIMBP3, B4GALNT1, OR4M1, TNIP1, PGR, JADE1, RAF1, TCF12, SPATA31A1, ADAMTS17, SLCO4A1, NEB, MTUS1, IQSEC3, CSTF3, CLASRP, CADPS2, OSBPL1A, CFAP54, CHD7, LRRC7, GUF1, SLC7A10, NOD2, GJA8, AHDC1, MICAL3, CDK13, HTT, BMP7, SAFB2, SLC12A7, MAGEL2, PXDN, ZNF880, KCNA4, RPL22, MALRD1, ZNF879, PLCB3, FIRRM, ESCO1, TOP2B, SCAF11, PRP4K, PHACTR1, PCDHGB4, CTR9, LPA, CADPS, IDE, PDE11A, RAPGEF2, MICALL2, SLC8A2, TTC23L, KRAS, ITGAV, FOXN3, CCDC160, PLAGL2, RIN2, TAF1L, NFASC, VLDLR, ADAM30, B2M, ATN1, PDE8B, ABTB3, AKT1, RALYL, ALDH1A3, DOCK3, ELF4, OR6K2, CDH4, APBA2, HLA-B, NRAS, ZDBF2, KBTBD3, TOP2A, ZHX2, ZNF300, TMEM200C, LEF1, LZTS2, LGR4, KCNC3, NES, CD22, APC, PCBP1, SULF1, PLXNA3, IQCE, ACVR1B, XRN1, RAI1, SPTBN4, CBX8, WNT16, ACAN, PSG8, GDF6, CFAP61, MGAM, ZBED11, CRACDL, LMBRD1, TRIM45, GNG12, STOX2, PLCB4, GABRA5, ETV6, ASH1L, B4GALNT4, TAX1BP1, ZBTB7C, BEND3, GPR141, MDGA1, RAD51AP2, PLXNB1, TOP3A, GIT2, TPCN1, ZSWIM2, KANSL1, PPP2R3A, PTCH1, ZNRF3, GRM8, DHTKD1, NHLRC2, TXNRD1, MARK3, PPP2R1A, IGFN1, EPHA2, WNT1, SLC38A12, KMT2B, FBXW7, TGIF1, DUSP16, UGT2B28, RADIL, MARK1, DOP1B, KAT14, SETD1A, RNF43, DCAF4L2, SNX29, OLFM1, CHST1, NOS3, ZNF334, DNMT1, FER, RBM6, ZNF556, BCORL1, MAP9, JAK1, ABCB9, RIMS2, PHLPP1, KIF2B, PCDHA9, ACVR2A, CROCC, DAZAP1, VPS18, KIF6, TGFBR1, BOD1L1, NWD2, LYST, BARD1, GJD2, MYO3A, SFPQ, HERC2, GBP6, MYCN, KMT2E, PHF3, ADGRG6, GLI1, USP10, SPECC1, OPA1, CCDC14, TNPO1, PTPN12, FRMD4A, SF3B4, ZNF469, CIC, ATG4D, CRYBG1, UBQLN2, SPTB, SPATA31G1, PCDH10, FSTL4, AP2A2, MSH6, MAGEC1, ANKLE2, LTBP2, ADNP2, TCF7L2, ADAMTS13, KDM4B, SLC4A11, TRIM3, GUCY2C, DGKE, NR4A2, EFHC1, CCDC88C, TDRD9, GAB4, SCAF4, BRD10, TGFBR2, MVK, SLFN12L, INPPL1, STAG1, RGS12, ST8SIA6, SLC22A24, ERBB3, ARID1A, CLCN3, MINAR1, PTBP2, PCDHGB5, ZFYVE28, RNF6, PSG3, EXOC1, SV2A, SVIL, PCDHA4, SGIP1, CT47B1, ARHGAP5, SDK1, FSD2, CLGN, SLC9C1, TMEM132D, COL5A1, CCDC18, GRIN3A, CDH13, ZAP70, NLRP9, ZFC3H1, LHX1, OGDH, ZNF831, MGA, SMO, PCDHA3, ZNF597, MAST4, ADAMTS16, GNAQ, OR8K1, TRIM66, USP3, PDZRN4, MUC4, PRRT3, KNDC1, BRAF, ADAMTS9, PDE4DIP, CRYBG3, PAX3, MCCC2, ALG8, UNC5B, YLPM1, MIS18BP1, MBD6, MARVELD2, GLUD2, SOX9, SPATA31H1, CYP7B1, TICAM1, FAM47C, POTEB3, MAP10, SMAD2, CCDC13, STOX1, PCSK5, LARP4B, FZD2, ATAD2B, PCNT, UPF2, SATL1, ATM, ADAMTS7, ZNF638, PIEZO2, CFI, SLFN14, PCDH7, HRNR, BICRA, PPP1R26, TRIM23, HCFC2, PCDHA5, TMPRSS9, NPAT

Column: 12967_2025_6908_MOESM1_ESM.xlsx-sheet_4-Unnamed_9
Genes (6): SMAD4, TRRAP, TP53, SOX9, APOB, CACNA1E
